Gene lists read by software from the paper's tables and supplementary files (Rummagene). Names were converted to human gene symbols, whatever the organism studied; row order is not kept.

Genes (20): CCL3, IL13, CXCL10, CCL11, CCL2, IL7, CCL5, IL10, IL18, PF4, IL4, IL17A, IL6, IL5, PPBP, CCL4, IL2, IL15, IL9, TNF
Column: v1.xml-Table_1-Cytokines

Paper: PMC7381373
